Paper: PMC5043525 (part 2 of 4)
Gene lists read by software from the paper's tables and supplementary files (Rummagene). Names were converted to human gene symbols, whatever the organism studied; row order is not kept.

Column: 13059_2016_1062_MOESM7_ESM.xlsx-Enteroendocrine_Cells-Gene
Genes (469): A1CF, ABCA5, ABCB11, ABCG2, ABHD3, ABHD5, ABHD6, ACAA1, ACADS, ACADVL, ACO2, ACOT11, ACOX1, ACVRL1, ADAMDEC1, ADGRG5, ADH1C, ADH6, ADTRP, AGPAT2, AHCYL2, AKAP19, AKR1B10, AKR7A3, ALPI, AMN, AMPD1, ANKRD40CL, ANPEP, APOBR, AQP8, ARHGAP44, ARHGEF18, ARHGEF9, ARL14, ARMH3, ARSA, ARSF, ASPG, ASS1, ATCAY, ATG4A, ATOH1, ATP1A1, ATP2A3, ATP5F1B, ATP5IF1, ATP6V0D1, B3GALT4, B3GALT5, B3GNT6, B3GNT7, B4GALNT3, BAK1, BDKRB1, BEGAIN, BEST2, BEST4, BLOC1S1, BMP3, BMX, BRD2, BTD, BTNL3, BTNL8, C11orf86, C1QTNF12, C1orf115, C20orf202, CA1, CA2, CA4, CA7, CAB39, CACFD1, CACNG2, CALML4, CALY, CAPN5, CARD10, CASP10, CASP5, CASP7, CBLN2, CCDC186, CCDC68, CCL19, CCL27, CCL28, CD101, CD177, CD19, CD1D, CD22, CD79A, CDA, CDCP1, CDHR2, CDHR5, CDK5R2, CDKN2B, CEACAM1, CEACAM7, CES2, CES3, CFAP410, CHAD, CHD5, CHGB, CHP2, CHST5, CIB1, CIDEB, CLCA1, CLCA4, CLCN2, CLDN23, CLDN8, CLEC10A, CLIC5, CLK3, CLTB, CNNM2, CNNM4, COX5A, CPM, CPT2, CRX, CRYBA2, CTSZ, CWH43, CXCR5, CYCS, CYP2C18, CYP2J2, CYP4F12, DAZAP2, DEFA5, DENND2A, DERL3, DGKQ, DHDDS, DHRS11, DHRS9, DISP2, DKKL1, DLST, DMBT1, DNAJB2, DNASE1L3, DNM2, DOK4, DOLPP1, DTX3, EDN3, ENDOD1, ENTPD5, ENTREP2, EPB41L3, EPX, ETFDH, ETHE1, ETNK1, ETV3, FABP1, FABP2, FAM151A, FCGBP, FHL1, FICD, FKBP1B, FMO5, FOXD2, FOXF2, FRAT1, FUCA1, FUT6, GAK, GBA3, GCG, GCNT3, GDPD2, GDPD3, GLP2R, GMIP, GNA11, GOLM1, GPA33, GPD1L, GPR15, GPRIN2, GPS2, GPT, GRAMD2B, GRAMD4, GRIK4, GSDMD, GSTM4, GUCA2B, GUCY2C, H1-2, HAPLN1, HECTD3, HEPACAM2, HHLA2, HIGD1A, HNF4G, HOOK1, HPGD, HR, HS6ST1, HSD11B2, HSD17B2, HSPB3, IDH3A, IGLL1, IL6R, INPP5J, INSL5, INSM1, INSRR, ISG20, ITLN1, ITM2C, ITPKA, JCHAIN, KAT2B, KCNJ4, KIRREL2, KLF4, KLF9, KLK1, KRT20, LGALS2, LILRB5, LPCAT4, LRRC19, LRRC66, MADCAM1, MALL, MAOA, MAP2K6, MARK2, MAST3, MB, MC3R, MEP1A, MGAT3, MKKS, MLX, MMP15, MMP28, MOB3B, MOGAT2, MPDU1, MS4A12, MT1A, MT1E, MT1F, MT1G, MT1H, MT1HL1, MT1M, MT1X, MT2A, MTF1, MTM1, MUC13, MUC2, MUC4, MUC5B, MXD1, MYH14, MYO15B, MYO1A, MYO7B, MZB1, NAAA, NAALADL1, NAT2, NDRG2, NEDD4L, NEO1, NEU2, NEURL1, NEUROG1, NEUROG3, NHERF4, NIT1, NKX2-2, NKX2-3, NR3C2, NR5A2, NXPE4, OLFM1, OLFM4, P2RY14, PADI2, PARM1, PBLD, PC, PCSK1N, PCSK7, PDCD4, PDE6A, PDE7B, PDE8A, PDE9A, PDK4, PEX26, PFKFB2, PGM1, PHLPP2, PID1, PIGR, PINK1, PITPNM3, PKIB, PKP3, PLA2G10, PLA2G2A, PLAAT2, PLAC8, PLCE1, PLCL2, PLD1, PLEKHG6, PLXNA2, PNLIPRP2, POU2AF1, PPP1R14D, PRKCD, PRR13, PRR5L, PSD4, PSMB10, PTGDR, PTGDR2, PTK2B, PTK6, PTPN21, PTPRH, PTPRR, PYY, QSOX1, RAB27A, RAB4B, RAB8A, RER1, RETSAT, RGP1, RIOK3, RIPK1, RNF186, RPS6KA1, RUNDC3B, SACK1E, SCG2, SCGN, SCIN, SCNN1B, SDCBP2, SEC14L2, SEC24C, SECTM1, SELENBP1, SEMA3B, SEMA4G, SEMA6A, SEMA6D, SI, SIGLEC8, SLC13A2, SLC17A4, SLC22A4, SLC22A5, SLC25A20, SLC25A24, SLC25A34, SLC26A3, SLC30A10, SLC34A1, SLC35C1, SLC35D1, SLC44A4, SLC4A4, SLC51B, SLC60A1, SLC6A8, SLC6A9, SLC7A4, SLC9A2, SLCO2A1, SMIM5, SMPD1, SMPD3, SPIB, SPINK5, SST, SSTR4, ST6GALNAC3, STAP2, STARD5, STMN2, STYK1, SULT1A1, SULT1A2, SULT1B1, TAPBPL, TBX10, TCTA, TDP2, TENT5C, TEX11, TJP3, TLR3, TMEM127, TMEM164, TMEM171, TMEM95, TMEM9B, TMPRSS2, TNFRSF17, TNFRSF1A, TNFSF13, TOM1L2, TP53I3, TPD52, TPH1, TPSAB1, TPSB2, TRANK1, TRIM15, TRIM3, TRIM36, TRIM40, TRPM4, TRPM6, TSKS, TSPAN1, TSPAN7, TST, TTLL6, TUBAL3, TULP2, UBE2J1, UBE2L3, UGT1A8, UGT2A3, UGT2B15, UGT2B17, UQCRC1, USP2, UTF1, VDR, VILL, VIPR1, VPREB3, VSIG2, VSTM2A, VWA5A, WDR25, WWP2, XDH, ZBTB7A, ZER1, ZG16, ZHX3, ZZEF1

Column: 13059_2016_1062_MOESM7_ESM.xlsx-Erythrocytes-Gene
Genes (476): ABCB10, ABCG2, ABHD5, ACKR1, ACKR5, ACSL6, ACSS1, ACTL7B, ADAMTS13, ADD1, ADD2, ADGRG3, ADIPOR1, ADRB2, AFP, AGO2, AHSP, ALAD, ALAS2, ALDH5A1, ALOX12, ALOXE3, AMBP, AMMECR1, AMPD3, ANK1, ANKRD9, ANP32B, APOB, APOBEC3A, APOC2, APOC4, APOH, APOM, AQP1, ARFGEF1, ARG1, ARHGEF12, ARL4A, ART4, ASAP1, ASCC2, ATG9A, ATOSB, AZU1, BAG1, BANK1, BBOF1, BCL2L1, BCL2L13, BLVRB, BMP2K, BNIP3L, BPGM, BPI, BSDC1, BSG, BTK, BTRC, C11orf21, C1orf167, C9orf40, C9orf78, CA1, CA2, CAMP, CAT, CCDC33, CCND3, CCNDBP1, CCNF, CCR8, CD19, CD300A, CD36, CD5L, CDC27, CDC34, CDKN2D, CDR2, CEACAM8, CFP, CHRNB2, CIDEB, CISD2, CLC, CLIC2, CLK3, CLP1, CMAS, CMTM2, CNPPD1, CNR2, CPOX, CR1, CSF3R, CTSE, CTSG, CTSW, CXCR1, CYP4F3, DCAF12, DCK, DCUN1D1, DEFA1, DEFA4, DMTN, DNAJC6, DOK3, DPEP2, E2F2, E2F4, E2F8, ECE2, EIF1B, EIF2AK1, ELANE, ELL2, EPB41, EPOR, ERFE, ERMAP, F2, FAM111A, FAM117A, FAXDC2, FBXO7, FBXO9, FCGR3B, FCMR, FCN1, FECH, FFAR1, FGA, FHDC1, FIS1, FKBP8, FOXO3, FRAT1, FREY1, FXN, GABARAPL2, GAL3ST2, GALR3, GAPVD1, GATA1, GBGT1, GCA, GCLC, GFI1B, GLRX5, GMPR, GNLY, GNRH2, GP1BA, GP1BB, GP9, GPR146, GPR18, GPX1, GRIN2A, GRK1, GSPT1, GTPBP2, GUCD1, GUK1, GYPA, GYPB, GYPC, GYPE, HAGH, HAVCR1, HBA1, HBA2, HBB, HBD, HBE1, HBG1, HBG2, HBM, HBQ1, HBS1L, HBZ, HDGF, HEBP1, HECTD4, HEMGN, HERC3, HGFAC, HIPK1, HMBS, HPS1, HRH3, HTR4, HTRA2, ICAM4, IFRD2, IGF2BP2, IGFBP1, IGLL1, IKZF1, IL18RAP, INSL3, ISCA1, ISG20, ITGA2B, ITGA4, ITGAM, ITIH2, ITIH3, JAZF1, KAT2B, KCNH2, KCNN4, KCNQ3, KDM6A, KEL, KHNYN, KIR2DL2, KIR2DL5A, KIR2DS5, KLC3, KLF1, KLF3, KLRF1, KNG1, KRT1, KY, LBH, LBR, LMO2, LPIN2, LPIN3, LPO, LTF, LY9, LYL1, MAN2A2, MAP1LC3B2, MAP2K3, MARCHF2, MARCHF8, MARF1, MARK3, MBNL3, MC5R, MED25, MEGF6, MGAM, MICAL2, MIMS2, MINPP1, MKNK2, MKRN1, MLC1, MMP25, MMP8, MNDA, MOS, MPL, MPO, MPP1, MRM1, MS4A3, MTMR3, MUC8, MXI1, MYL4, NAPA, NCF4, NCOA4, NCR3, NFE2, NINJ2, NKG7, NPRL3, NSUN3, NUDT4, NUSAP1, OAZ1, OPRL1, OPTN, OR10J1, OR2S2, OR2W3, OSBP2, OXER1, P2RX1, P2RY13, PABIR1, PADI4, PAQR9, PCNT, PDZK1IP1, PF4, PGLYRP1, PHOSPHO1, PIGQ, PIM1, PIP4K2A, PIP5K1B, PITHD1, PKLR, PLEK, PLEK2, PLG, PNP, PNPO, POLL, PPBP, PPM1A, PPOX, PPP1R15A, PPP2R5B, PRDX2, PRG2, PRG3, PRKAR2B, PRODH2, PROKR2, PRTN3, PSMD9, PSMF1, PTGIR, R3HDM4, RAB2B, RAB3IL1, RAD23A, RALBP1, RANBP10, RAP1GAP, RASGRP2, RBM38, RFESD, RGCC, RGS6, RHAG, RHCE, RHD, RHO, RILP, RIOK3, RIPOR3, RMC1, RMND5A, RNASE2, RNASE3, RNASEH2B, RNF10, RNF11, RNF123, RNF40, RPIA, RPS12, RSAD2, RUNDC3A, S100A12, S100A8, S100A9, SEC14L4, SELENBP1, SELL, SERPINA1, SERPINA6, SESN3, SIAH2, SIGLEC5, SIPA1, SLBP, SLC13A4, SLC14A1, SLC22A16, SLC22A4, SLC25A37, SLC25A38, SLC25A39, SLC25A51, SLC2A1, SLC34A3, SLC38A5, SLC48A1, SLC4A1, SLC4A3, SLC66A2, SLC6A8, SLC6A9, SMIM5, SMOX, SNCA, SNX3, SOX6, SPECC1, SPIC, SPTA1, SPTB, SRRD, SRSF8, SSBP3, STAT5B, STK10, STK11, STOM, STRADB, SYNE3, TAC3, TAL1, TALDO1, TANGO2, TBC1D22B, TBCEL, TBX21, TCF3, TCL1B, TCP11L2, TENT5C, TERF2IP, TESC, TFDP1, TFR2, TLCD4, TMC6, TMCC2, TMEM11, TMEM131L, TMEM150B, TMEM86B, TMOD1, TNFRSF10C, TNS1, TOP1, TPRG1L, TPST2, TRAK2, TRAPPC14, TRIM10, TRIM58, TSPAN32, TSPAN33, TSPAN5, TSPO2, TTR, TUBB1, TUT7, TXNRD2, UBAC1, UBAP1, UBE2H, UBE2L6, UBE2O, UBXN6, UGT2B10, UROD, UROS, USH1G, USP12, USP15, USP7, VNN2, VPREB1, VPREB3, VSTM1, WAS, WDR26, WDR45, WDTC1, WIPI2, WNK1, WNT10B, XK, XPO7, YBX3, YOD1, YPEL3, YPEL4, ZER1, ZFPM1

Column: 13059_2016_1062_MOESM7_ESM.xlsx-GABAergic_Neurons-Gene
Genes (473): ABAT, ACVR1C, ADA, ADAMTS19, ADAMTSL1, ADARB2, ADISSP, AFF2, AKAP7, AKIP1, ALK, AMER2, ANGEL2, ANKRD24, ANKRD42, ANKS1B, ANO4, AP4S1, APOC1, ARHGAP18, ARX, ASAH2, ASAH2B, ASGR1, ASIC1, ASIC2, ASIC4, ATP2B4, ATXN3, AZGP1, B3GALT1, B3GALT2, B3GAT1, BCHE, BIVM, BMI1, BOD1L1, BOLA1, BSX, BTBD8, BZW2, C11orf87, C22orf42, CABLES1, CACNA1G, CACNA2D2, CACNB4, CACNG2, CACNG3, CACNG8, CALB1, CAMK2B, CAMK2N1, CAMKV, CCDC85A, CCNO, CD200, CDH13, CDH18, CDH22, CDH4, CDT1, CERS6, CFC1, CHRM2, CHRNA2, CHRNA7, CHST15, CHSY3, CIT, CITED1, CNIH2, COCH, COL11A1, COL7A1, COPRS, CPNE5, CRABP2, CREG1, CRHBP, CRYM, CSMD1, CSMD3, CSRNP3, CTSC, CTSK, CUX2, CYGB, CYP46A1, DACT1, DAPK1, DAPL1, DHDH, DIRAS3, DLG1, DLG2, DLG3, DLL3, DLX1, DLX2, DLX5, DLX6, DMBX1, DPF1, DPYSL4, DSCAML1, DTWD1, DUSP10, EEIG2, EIF4E1B, ELMOD1, EPB41L4B, FAM20A, FAM216A, FAR2, FAT3, FGF13, FGF14, FGF18, FIGN, FIGNL2, FLRT2, FLRT3, FNDC5, FNDC9, FOXG1, FRMD4A, FSCN1, FUT9, FXYD6, G0S2, GABRA1, GABRA2, GABRA4, GABRA5, GABRB2, GABRG2, GABRG3, GAD2, GALNT13, GALNT14, GATA3, GNG13, GNG2, GPC3, GPHN, GPM6A, GPR83, GRIA2, GRIA4, GRID1, GRIK2, GRIN2B, GRIN2D, GRIP2, GRK5, GRM1, GRM5, GRM7, GSTA4, GSTM2, GSTO2, GSTT2, GUCY1A1, GUCY1A2, GUCY1B1, HAPLN1, HAPLN4, HDAC9, HDC, HDGFL3, HECTD2, HMGB3, HMGN2, HPCA, HPCAL4, HRH3, HS6ST3, HTR1A, HTR4, IGF1, IGFBP3, IGSF3, IGSF8, IL1RAPL1, ILDR2, INA, INHBB, INPP4B, INSYN2A, IRS1, ISL1, ISM1, KCNAB1, KCNAB3, KCNB1, KCNC1, KCNC2, KCNC3, KCNF1, KCNIP2, KCNIP4, KCNK2, KCNMA1, KCTD16, KCTD4, KHDRBS2, KIAA1549L, KIRREL1, KIRREL3, KIT, KITLG, KLB, KLHL4, KRT222, L2HGDH, LAMB1, LAMB3, LGALSL, LHFPL3, LHX6, LHX8, LRFN2, LRRC7, LRRN3, LRRTM1, LRRTM2, LRRTM3, LRTM2, LUZP2, LY6H, LYPD6, LYPD6B, MAGED4B, MAGI2, MAL2, MARCHF11, MCTP2, MCUB, MEA1, MEGF11, METRNL, MMP16, MMP26, MOXD1, MRAP2, MRTFB, MSANTD1, MSL1, MYH7, MYL6B, MYLIP, MYO16, MYO5B, MYOT, MYOZ3, N4BP2L1, NABP2, NAPEPLD, NAV1, NCAM2, NCDN, NDN, NEB, NECAB1, NECAB2, NELL1, NEXMIF, NGB, NIM1K, NLGN1, NMU, NOL4, NPAS1, NPFFR2, NPPC, NPR3, NPTX2, NPY, NR1D1, NR2E1, NR2F2, NRXN3, NSG2, NT5C3B, NTN4, NTRK2, NUDT16L1, NXPH1, NYAP2, OCA2, OLFM3, OPCML, OPRM1, PACRG, PARD3, PARM1, PARP3, PCDH18, PCDH20, PCDH8, PCP4, PCP4L1, PDE10A, PDE9A, PENK, PEX39, PJA1, PLCB1, PLCH1, PLPP5, PLPPR3, PLPPR4, PLPPR5, PMCH, PMEPA1, PNCK, PNOC, PPARGC1A, PPFIA2, PPM1B, PPM1H, PPP1R17, PRKCG, PROX1, PRRT4, PTCHD4, PTPRJ, PTPRM, PTPRN2, PTPRT, PVALB, PXYLP1, QPRT, RAB3B, RAB3C, RAB40B, RALGAPA2, RALYL, RANGRF, RAPGEF4, RASAL1, RASGRP2, RASL10A, RASL11B, RCN2, RELN, RGS20, RGS7, RGS7BP, RIDA, RILP, RIMBP3, RIMS2, RIMS3, RIPOR2, RNF180, RNF8, RORA, RORB, RRP8, RTN4RL1, RYBP, SCG2, SCLT1, SCN2B, SDCCAG8, SEMA5A, SEMA5B, SEPTIN7, SERPINF1, SERTM1, SEZ6, SH3GL3, SH3KBP1, SH3RF3, SHISAL1, SIX3, SLC12A5, SLC1A6, SLC27A2, SLC27A5, SLC2A13, SLC2A8, SLC32A1, SLC35D3, SLC35F1, SLC4A10, SLC4A7, SLC6A1, SLC6A5, SLC6A6, SLIT1, SLITRK4, SLITRK6, SMARCD3, SMPX, SNTG1, SORCS3, SOX11, SOX14, SOX2, SP5, SPAG5, SPHKAP, SPOCK3, SPON1, SRRM4, SST, ST6GAL2, STAR, STARD13, STEAP2, SUPT3H, SV2A, SV2C, SYNDIG1L, SYNPR, SYT16, SYT6, SYT7, SYTL5, TAC1, TAC3, TAL1, TBC1D10A, TCERG1L, TCF7L2, TECRL, TENM2, THAP10, THSD7A, TIAM1, TIAM2, TLE3, TLE6, TMEFF2, TMEM196, TMEM215, TMEM47, TMEM91, TNFAIP6, TNIK, TNNT1, TRIB2, TRIM9, TRMT5, TRPC4, TRPC5, TSPYL2, TULP4, UNC5D, VGF, VGLL3, VSTM2A, VSTM2L, VWC2, VWC2L, WIF1, WNT4, WNT5A, XKR4, YJEFN3, ZC3H12B, ZC3H6, ZCCHC12, ZDHHC22, ZFP37, ZNF10, ZNF292, ZNF385D, ZNF540, ZNF620

Column: 13059_2016_1062_MOESM7_ESM.xlsx-Goblet_Cells-Gene
Genes (486): ABCA5, ABCC3, ABHD3, ACVRL1, ADAMDEC1, ADAP1, ADH1C, ADTRP, AGR2, AGR3, AHCYL2, AK1, AKAP19, AKR1B10, AKR7A3, AMN, ANG, ANKRD40CL, ANO7, ANXA13, AP2B1, AP5M1, APOBR, ARHGAP26, ARHGEF16, ARL14, ASL, ASPHD2, ASRGL1, ASS1, ATOH1, ATP2A3, ATP2C2, ATP8A1, ATP8B1, B3GALT5, B3GNT6, B3GNT7, BACE2, BAG1, BCAS1, BCL2L14, BCL2L15, BDKRB2, BEST2, BMP2, BTN3A2, BTNL8, C1orf21, C2orf72, C3orf70, C6orf136, C9orf152, CA1, CA12, CA2, CA4, CA8, CACNB2, CALML4, CAMK2D, CANT1, CAPN5, CAPN9, CASP5, CASP7, CAST, CATSPERB, CBFA2T3, CCDC68, CCL15, CCL28, CD164, CD177, CD55, CDC42EP5, CDC50B, CDH17, CDHR5, CDS1, CDX1, CEACAM1, CEACAM5, CEACAM7, CEP170B, CES3, CHGA, CHP2, CHST5, CIB1, CKAP4, CKMT1B, CLCA1, CLCA4, CLCN3, CLDN18, CLDN7, CLDN8, CLINT1, CLMN, CLRN3, CLTB, CMIP, CMPK1, CNNM4, COL17A1, CORO2A, COXFA4L3, CPA3, CRACD, CRACR2A, CREB3L1, CTSE, CYSTM1, DAP, DENND2A, DHRS9, DISP2, DLL1, DMBT1, DNAJC12, DNASE1L3, DNM2, DOP1B, DQX1, DSC2, DUOX2, DYRK2, DYRK4, EDEM3, EDN3, ELAPOR1, ELF3, EML2, ENAM, EPHA10, EPHX2, EPS8L3, ERN2, ETHE1, F3, FA2H, FAM114A1, FAM162A, FAM3D, FAR2, FCGBP, FFAR4, FLNB, FOS, FOXA3, FRMD3, FRYL, FRZB, FUT2, FUT3, FUT6, FXYD3, GAK, GALNT1, GALNT12, GALNT3, GALNT5, GALNT7, GALNT8, GAREM1, GBA2, GCG, GCNT3, GDPD3, GFUS, GIPC1, GLRX, GMDS, GNA11, GNA14, GNAQ, GNE, GNPNAT1, GOLM1, GOLPH3L, GP2, GPA33, GPD1L, GSDMB, GSKIP, GSN, GUCA2B, GUCY2C, GUSB, HBB, HDAC1, HEPACAM2, HEPH, HHLA2, HIGD1A, HK2, HLA-C, HLA-G, HMG20B, HMGCR, HOXB13, HSD11B2, HSD17B2, HSPA2, HYAL1, ICAM3, IL1B, IL1R2, IMPA2, INPP1, IQGAP2, ITGA6, ITLN1, ITM2C, IVNS1ABP, JOSD1, JPH1, KBTBD11, KCNE3, KCNK1, KDELR1, KDELR2, KIF13B, KLF4, KLK1, KLK12, KRT20, L1TD1, LCN2, LGALS2, LGALS3, LGALS4, LGALS9, LIMA1, LIMK2, LPCAT4, LRP10, LRRC19, LRRC31, LRRC66, MACIR, MAOA, MAP3K5, MAPK3, MAPRE2, MARCHF3, MATN2, MBOAT2, MCTP2, MCU, MEP1A, MFSD6, MGLL, MGST2, MGST3, MIA3, MLEC, MLPH, MMP28, MMP3, MOB3B, MOGAT2, MRAP2, MRPL27, MS4A12, MS4A8, MST1R, MT1E, MT1G, MT1M, MUC1, MUC12, MUC13, MUC4, MUC5AC, MUC5B, MVP, MXD1, MYO1A, MYO1D, MYO1E, NANS, NAT1, NAT2, NBL1, NDUFA9, NEDD4L, NEDD9, NHSL1, NKX2-3, NOSTRIN, NPDC1, NR3C2, NR4A2, NRARP, NT5E, NXPE1, NXPE4, OLFM4, OSBPL7, OTULINL, PABIR1, PADI2, PAPSS2, PAQR8, PARM1, PCSK1, PCSK7, PDE9A, PFKFB2, PGAP4, PGCKA1, PHGR1, PI3, PIGN, PIGR, PIP5K1B, PLA2G10, PLA2G2A, PLAC8, PLCE1, PLD1, PLEKHA6, PLLP, PLS1, PLXNA2, POU2AF3, PPP1R12B, PPP1R36, PRKACB, PRSS12, PRSS16, PTGER2, PTGER4, PTPRH, PTRHD1, PXMP2, QSOX1, RAB26, RAB27A, RAB27B, RAP1GAP, RAPGEFL1, RARRES1, RASD2, RASSF6, REG1B, REG4, RER1, RETNLB, RETREG1, RETSAT, RIOK3, RNASE4, RNASEL, RNF186, RNF20, RPS6KA1, S100A14, S100P, SACK1E, SAMD13, SAMD9, SCAMP2, SCARA5, SCGB2A1, SCNN1A, SCNN1B, SCP2, SDCBP2, SDR16C5, SEC16A, SELENBP1, SEMA4G, SERPINA1, SERPINB1, SERPINB5, SERPINB6, SGSM3, SH3BGRL3, SHROOM3, SI, SIDT1, SLAMF9, SLC16A14, SLC17A5, SLC18A1, SLC22A23, SLC26A3, SLC28A2, SLC2A10, SLC2A13, SLC35A1, SLC35A3, SLC35A4, SLC35C1, SLC35D1, SLC37A1, SLC39A7, SLC44A4, SLC4A4, SLC6A14, SLC9A1, SLCO2A1, SLITRK6, SMPDL3A, SPDEF, SPINK4, SPINK5, SQOR, SRI, ST3GAL4, ST6GALNAC1, ST6GALNAC6, STARD10, STARD5, STIM2, STYK1, SUCLG2, SULT1B1, SYNGR2, SYT13, SYTL1, SYTL2, SYTL4, SYTL5, TBC1D8B, TC2N, TCEA3, TCIM, TCN1, TENT5A, TENT5C, TFF1, TFF2, TFF3, TJP3, TLN2, TLR3, TM9SF3, TMED10, TMEM168, TMEM54, TMEM61, TMPRSS2, TMPRSS4, TNFRSF11A, TNFRSF11B, TOR1B, TOX, TP53I3, TPCN1, TPD52, TPSAB1, TPSB2, TPSG1, TRIM15, TRPA1, TRPM4, TSPAN1, TSPAN13, TSPAN3, TSPO, TTC39A, UAP1, UGT1A3, UGT1A9, UGT2B15, UGT2B17, UNC13B, VASP, VILL, VIPR1, VPS37B, VPS4B, VSIG2, WFDC1, WFDC2, WNT4, XDH, XK, ZBTB7C, ZDHHC12, ZDHHC3, ZG16

Column: 13059_2016_1062_MOESM7_ESM.xlsx-Macrophages-Gene
Genes (493): A2M, ABCA1, ACP2, ACP5, ACSL1, ADA2, ADAM28, ADAMDEC1, ADAP2, ADCY7, ADGRE1, ADGRE2, ADGRF5, ADGRL4, ADORA3, AEBP1, AIF1, AKAP13, ALOX5, ALOX5AP, AOAH, AP1S2, APLNR, APOBEC3A, APOC1, APOE, APOL1, APOL3, AQP1, AQP9, ARHGAP15, ARHGDIB, ARHGEF10L, ARRB2, ASAH1, ASGR2, ASPN, B2M, BCL2A1, BCL6, BGN, BIN2, BLVRB, BTK, BTN3A3, C1QA, C1QB, C1QC, C1R, C1S, C1orf162, C1orf54, C2, C3, C3AR1, C5AR1, C7, CALHM6, CARD9, CASP1, CCDC102B, CCL13, CCL18, CCL2, CCL4, CCL8, CCR1, CCR2, CCR5, CD14, CD180, CD1D, CD209, CD300A, CD300C, CD300LF, CD33, CD36, CD4, CD52, CD53, CD5L, CD68, CD72, CD74, CD84, CD86, CD93, CDH5, CEBPB, CEBPD, CFD, CFI, CHST15, CLEC10A, CLEC2B, CLEC4A, CLEC4E, CLEC5A, CLEC7A, CMKLR1, COL15A1, COL1A1, COL1A2, COL3A1, COL4A1, COL6A3, COLEC12, CPM, CPQ, CPVL, CR1, CREBL2, CREG1, CRISPLD2, CSF1R, CSF2RA, CSF2RB, CSF3R, CST3, CSTA, CTSB, CTSC, CTSD, CTSH, CTSK, CTSL, CTSS, CTSZ, CXCL10, CXCL11, CXCL12, CXCL13, CXCL16, CXCL9, CXCR4, CXCR6, CYBB, CYBC1, CYTH4, CYTIP, DAB2, DCN, DDX60, DEPP1, DMXL2, DOCK2, DOK2, DPEP2, DPYD, DRAM1, DSE, DYSF, ECM2, EGFL6, EMILIN2, ENTPD1, EPB41L3, EVI2A, EVI2B, F13A1, FBP1, FCER1G, FCGR1A, FCGR2A, FCGR2B, FCGR2C, FCGR3B, FCGRT, FCN1, FGD2, FGL2, FGR, FKBP15, FKBP5, FLVCR2, FMOD, FN1, FOLR2, FPR1, FPR2, FPR3, FTL, FUCA1, FYB1, GAA, GAL3ST4, GBP1, GBP2, GCA, GGTA1, GIMAP1, GIMAP4, GIMAP5, GIMAP6, GIMAP7, GIMAP8, GJA4, GLUL, GMFG, GNS, GPNMB, GPR137B, GPR183, GPR34, GPR65, GPX3, GRK3, GRN, GSAP, GZMA, GZMB, GZMK, HAVCR2, HBB, HCK, HCLS1, HEXB, HK3, HLA-A, HLA-B, HLA-C, HLA-DMA, HLA-DMB, HLA-DPA1, HLA-DPB1, HLA-DQA1, HLA-DQB1, HLA-DRA, HLA-DRB1, HLA-DRB4, HLA-DRB5, HLA-E, HLA-F, HLX, HMOX1, HNMT, HPSE, HSPA6, IFI27, IFI30, IFI44, IFI44L, IFITM2, IFNGR1, IFNGR2, IGFLR1, IGSF6, IL10, IL10RA, IL13RA1, IL15RA, IL1R2, IQGAP2, IRAK3, IRF8, ISLR, ITGAM, ITGAX, ITGB2, ITSN1, JAML, KCNJ8, KCTD12, KMO, LAIR1, LAP3, LAPTM5, LCP1, LCP2, LGALS9, LGMN, LHFPL2, LILRA1, LILRA2, LILRA3, LILRA6, LILRB1, LILRB2, LILRB3, LILRB4, LILRB5, LIPA, LMO2, LPAR6, LRP1, LST1, LTA4H, LUM, LY86, LY96, LYN, LYVE1, LYZ, MAFB, MAN2B1, MANBA, MAP3K8, MARCHF1, MARCO, MCOLN1, MERTK, MFSD1, MGAT1, MGAT4A, MGP, MKNK1, MMP12, MMP19, MMP9, MNDA, MPEG1, MPP1, MRC1, MS4A4A, MS4A6A, MS4A7, MSR1, MX2, MXRA5, MYD88, MYO1F, MYO7A, NAGA, NAGK, NAIP, NAMPT, NCF2, NCF4, NCKAP1L, NFAM1, NFKBIA, NINJ1, NLRC4, NLRP3, NMI, NNMT, NOD2, NPC2, NPL, NR1H3, OAS1, OLFML1, OLFML2B, OSBPL11, OTULINL, P2RY13, PARP12, PCDH12, PDK4, PECAM1, PELI1, PHC2, PHF11, PILRA, PLA2G15, PLA2G7, PLBD1, PLCB2, PLD3, PLEK, PLEKHO2, PLIN2, PLSCR1, PLTP, PLVAP, PLXDC1, PLXDC2, PLXNC1, PLXND1, POSTN, PPT1, PRF1, PROS1, PSAP, PSMB9, PTAFR, PTPN18, PTPN2, PTPRC, PTPRE, PTPRO, RAB20, RAB31, RARRES1, RARRES2, RASSF4, RBM47, RBMS1, RENBP, RGL1, RGS1, RGS19, RGS2, RHBDF2, RIN2, RIN3, RNASE1, RNASE6, RNASET2, RNF13, RNF130, RUBCNL, S100A12, S100A8, S100A9, SAMHD1, SAMSN1, SASH3, SAT1, SCPEP1, SDCBP, SDS, SECTM1, SELENOP, SELPLG, SERPINA1, SERPINF1, SERPING1, SIDT2, SIGLEC1, SIGLEC7, SIGLEC9, SIRPB1, SIRPB2, SLA, SLAMF8, SLC11A1, SLC15A3, SLC1A3, SLC31A2, SLC46A3, SLC7A7, SLCO2B1, SMCO4, SMPDL3A, SNX10, SOCS3, SP110, SPARCL1, SPI1, SPIDR, SPP1, SRGN, STAB1, STARD8, SULF1, SUSD6, SYK, TBXAS1, TCN2, TDO2, TFEC, TGFBI, THEMIS2, TIMP1, TIMP2, TLDC2, TLR1, TLR2, TLR4, TLR5, TLR7, TLR8, TMEM176A, TMEM176B, TNFAIP2, TNFRSF1B, TNFSF10, TNFSF13, TNFSF13B, TNS3, TPP1, TREM1, TREM2, TRIM22, TRPS1, TYMP, TYROBP, UBE2L6, UBXN2B, UCP2, VAMP8, VCAM1, VCAN, VNN1, VNN2, VSIG4, VWF, WAS, WBP1L, ZEB2, ZFP36

Column: 13059_2016_1062_MOESM7_ESM.xlsx-Microglia-Gene
Genes (475): AASS, ABCC4, ACY3, ADAM28, ADAP2, ADCY7, ADIRF, ADORA3, ADPRH, ADRB2, AHNAK, AIF1, ALOX5, ALOX5AP, ANG, ANLN, ANO6, AOAH, APAF1, APBB1IP, APLNR, APOD, ARHGAP12, ARHGAP15, ARHGAP25, ARHGAP4, ARHGAP45, ARHGDIB, ARRDC4, ATF3, ATP5ME, B2M, B3GNT5, BHLHE41, BLNK, BMF, BMP2K, BROX, C12orf75, C1QA, C1QB, C1QC, C1orf198, C2, C20orf96, C3, C4A, C4orf33, C5AR1, CALCOCO2, CAPG, CAPZA1, CARD6, CARD8, CASP1, CASP4, CCDC50, CCDC90B, CCND1, CCR1, CCR5, CD164, CD2, CD300A, CD33, CD37, CD4, CD44, CD53, CD55, CD68, CD69, CD74, CD83, CD84, CD86, CDC14C, CEBPA, CFD, CH25H, CHRAC1, CHST6, CIITA, CLEC2D, CLEC7A, CLEC9A, CLIC4, CLK1, CMKLR1, CMTM3, CMTM7, COL1A2, COL8A2, CPED1, CPPED1, CRLF3, CSF1R, CSF2RA, CTSS, CTTNBP2NL, CX3CR1, CXCL16, CXCR4, CYB5R3, CYBA, CYBB, CYFIP1, CYTH4, CYTIP, CYTL1, DAAM2, DCN, DDX60L, DHRS9, DISC1, DNAAF19, DNAI4, DNALI1, DOCK11, DOCK5, DOCK8, DST, DTX3L, DYM, EBI3, ELF4, ELOVL7, EML4, ENOSF1, ENTPD1, EPS8, EPSTI1, ETFRF1, ETNK1, EVI2B, FAM111A, FAM229B, FCER1G, FCGBP, FCGR1A, FCGR2A, FCGR2B, FCGR3A, FCGR3B, FCGRT, FGD2, FGD3, FGF1, FGL2, FHIT, FKBP2, FLI1, FMNL2, FOLR2, FOXD1, FOXN2, FPR1, FRYL, FTL, FUNDC1, FXR1, FXYD5, FYB1, GAB2, GABARAP, GAL3ST4, GALNT10, GBP3, GBP4, GFAP, GGTA1, GIMAP2, GIMAP4, GM2A, GMFG, GNLY, GPR183, GPR34, GRN, GSN, GYPC, H2AC19, H2AC20, H2AC7, HACD4, HAVCR2, HBP1, HCK, HCLS1, HCST, HERPUD1, HEY2, HHEX, HK2, HLA-DMA, HLA-DMB, HLA-DOA, HLA-DPA1, HLA-DPB1, HLA-DQA1, HLA-DQA2, HLA-DRA, HLA-DRB1, HLA-DRB3, HLA-DRB4, HLA-DRB5, HLA-E, HMG20B, HMOX1, HOXB4, HPGDS, HSPA4, HSPB8, HSPBAP1, IER3, IFI16, IFI30, IFI44, IFNGR1, IGFLR1, IGSF6, IL10RA, IL13RA1, IL18, IL1B, IL32, IL3RA, IL6R, IL6ST, INPP5D, IRAK3, IRF8, ITGA2, ITGA5, ITGAL, ITGAM, ITGAX, ITGB2, ITGB7, ITPRIPL2, KCNQ1, KLHL6, LACC1, LAIR1, LAMTOR4, LAPTM5, LAT2, LCP1, LGALS9B, LGALS9C, LHFPL2, LILRA1, LILRA3, LILRB1, LILRB2, LILRB3, LILRB4, LPAR5, LPAR6, LPCAT2, LRMDA, LRRC1, LRRC63, LST1, LTC4S, LY86, MAN2B1, MAP7D3, MBNL3, MFNG, MILR1, MMP14, MNDA, MOB1A, MPEG1, MRPS15, MS4A4A, MS4A6A, MS4A6E, MS4A7, MSN, MVB12B, MX1, MXRA8, MYL6, MYLK, MYO1F, MYOF, NABP1, NAPSA, NCF1, NCOA4, NEK7, NFATC2, NFU1, NPC2, NPL, OARD1, OLFML3, OLR1, OTULINL, P2RY12, P2RY13, PABPC1, PADI2, PAFAH1B2, PARD3B, PARVG, PCBD2, PCED1B, PDE11A, PDPN, PFKFB3, PGRMC1, PHF11, PHKB, PICALM, PIRT, PLAAT3, PLAAT4, PLBD1, PLCB2, PLCG2, PLD4, PLEK, PLXDC2, POC1B, POLI, PRAM1, PRORP, PRR13, PSENEN, PSMB10, PSTPIP1, PTAFR, PTGES3, PTMA, PTPN6, PTTG1IP, PYCARD, RAB20, RAB21, RAC2, RASAL3, RASSF8, RECQL, REEP3, REST, RGS1, RGS10, RGS18, RHBDF2, RHOC, RHOQ, RIPK2, RMDN1, RNASE6, RNASET2, RNF125, RNF130, RNF213, ROCK1, RRAS, RUNX1, S100A11, S100Z, SAMSN1, SASH3, SCD, SCIMP, SCIN, SELPLG, SEPTIN10, SERPINA1, SERPINB6, SERPINB9, SGK1, SHROOM1, SHTN1, SIGLEC10, SIGLEC14, SIGLEC8, SIPA1, SLA, SLC15A3, SLC16A5, SLC25A13, SLC27A6, SLC2A5, SLC7A7, SOWAHD, SP100, SP110, SP140, SP140L, SPATA13, SPATA6, SPI1, SPN, SPNS3, SPP1, SRGN, SRP54, ST6GAL1, ST6GALNAC3, STXBP3, SUSD3, SWAP70, SYK, SYNM, SYTL3, TAF10, TASL, TBC1D12, TCIRG1, TCP11L2, TDRD3, TFEC, TGFB1, TGFBR1, TGFBR2, TGIF1, THEMIS2, TIMP2, TIPE2, TLR1, TLR2, TLR3, TLR5, TLR6, TLR7, TMC8, TMEM119, TMEM230, TNFRSF10B, TNFRSF13C, TNS1, TOR4A, TPPP3, TPT1, TRAF3IP3, TREM2, TRIM22, TRIM34, TRIM56, TXNIP, TXNL4A, TYROBP, UACA, UBA3, UBA7, UBE2E1, UHMK1, VAMP8, VAV1, VENTX, VRK2, VSIG4, WASF2, WDFY4, WIPF1, WWOX, WWTR1, YBX3, ZBTB1, ZC3HAV1, ZDHHC20, ZFHX3, ZFP36L1, ZFP36L2, ZMAT1, ZNF217, ZNF33A, ZNF621, ZNRF2

Column: 13059_2016_1062_MOESM7_ESM.xlsx-Neurons-Gene
Genes (479): ABLIM3, ACAP3, ACSL4, ACTA1, ADCYAP1, ADD2, AFF2, AFF3, AGAP2, AHDC1, AHNAK2, AKAP12, ALDH1L2, AMER3, ANK2, ANKRD52, ANO10, AP2A1, AP2A2, AP3B2, AP3S1, APBA1, ARFGEF2, ARHGDIA, ARHGEF11, ARMCX1, ARMCX2, ARRB1, ASTN1, ATCAY, ATL1, ATP1A3, ATP6V0A1, ATP8A2, ATXN10, AVL9, B4GALNT1, BASP1, BCAS4, BEX1, BEX5, BICDL1, BMERB1, BRSK2, BSN, C12orf43, C19orf12, C2CD2L, CACNA1B, CACNA2D1, CACNB1, CACNG2, CADM3, CADPS, CALB2, CALM3, CAMK2B, CAMSAP3, CAMTA2, CAPRIN2, CARM1, CBLN3, CCDC184, CDC27, CDC37, CDC42, CDK5R1, CDYL2, CELF3, CELF4, CELF6, CENPT, CEP170B, CFL1, CHD3, CHGB, CHMP1A, CHMP3, CKMT1B, CLCN6, CLIP3, CLSTN3, CLTB, CLVS1, CLVS2, CNOT4, CNST, CNTN1, CNTN6, CNTNAP1, CORO2A, CORO6, CPLX2, CPT1C, CRMP1, CSRNP2, CYP4X1, DAB2IP, DENND6B, DISP2, DLG4, DMRTC1, DMTN, DNAJC12, DNAJC5, DNM1, DOK4, DPYSL4, DYNC1I1, DYNC1LI1, EEF1A2, EEIG2, EIF2B3, ELAVL2, ELAVL3, ELAVL4, ELOVL4, ENO2, EPDR1, EPN1, ERC2, ERGIC1, ERICH3, EVL, EXOSC6, FAM153A, FAM161B, FARSB, FBH1, FBXL2, FBXO27, FBXO41, FBXO42, FGF14, FGFR1, FHL1, FLOT2, FN3K, FOCAD, FRRS1L, FRY, FSTL5, GABRB1, GABRB3, GALNT12, GAP43, GCOM1, GDI1, GFOD1, GFOD2, GLOD4, GLS, GLT1D1, GNB1, GPN1, GPR158, GPR176, GPRASP1, GPRASP2, GPRASP3, GPRIN1, GPRIN2, GPSM1, GRAMD1B, GRIK2, GRIK3, GRIN1, GRIN2C, GRIN3A, GRIPAP1, GSPT2, GUCY1B1, HECTD4, HECW1, HID1, HMGA1, HOOK1, HPRT1, HTR5A, HYOU1, ICA1, IDS, IL11, INPP4A, INPP5F, IP6K1, IP6K2, IQSEC3, JAKMIP1, JAZF1, JPH3, JPH4, JPT1, KCNB2, KCNC4, KCND2, KCNJ6, KCNK3, KCNQ2, KCNT1, KDM2A, KIAA0319, KIAA0408, KIAA0513, KIF3C, KLC4, KLF7, KRT222, KRTAP4-8, KSR2, LASP1, LDHA, LDOC1, LGI1, LIMK1, LMTK3, LNPEP, LONRF2, LPCAT4, LRP8, LRRC37B, LRRC3B, LRRC4B, LRRN2, LRRTM2, LSM11, LYSMD2, MAFG, MAGEE1, MAP2, MAP2K4, MAP3K9, MAP7D2, MAPK8, MAPK8IP2, MAPK8IP3, MAPK9, MAPRE3, MARK4, MAST2, MAZ, MCTP1, MEST, MICAL1, MLLT11, MOAP1, MORF4L2, MTA3, MTARC1, MTCL3, MYO5A, MYO9A, MYT1L, N4BP1, NALF1, NAP1L2, NAP1L3, NAP1L5, NAPB, NDFIP1, NDUFAF7, NECAP1, NEURL1, NEXMIF, NF1, NFXL1, NGRN, NKIRAS1, NKRF, NMNAT2, NOL4, NOVA2, NPR2, NRXN1, NRXN2, NSF, NSG2, NT5DC3, NTRK3, NUCB1, NUDCD3, NUDT10, NUDT11, OLA1, OSBPL10, OTUD5, P2RX5, PABPC1L2B, PACSIN1, PAK1, PALM3, PANX1, PANX2, PCDHA3, PCDHAC2, PCLO, PCSK1, PCYOX1L, PDE3B, PDE4DIP, PEG3, PGM2L1, PHLPP2, PIANP, PIK3R2, PIP4K2B, PKD1, PKIA, PKIB, PLGLB2, PLXNA3, PLXNC1, PNMA2, PNMA8A, PODXL2, POMK, POP1, PPARGC1B, PPFIA3, PPM1L, PPP1R9B, PPP2R5D, PPP3CB, PRCC, PREPL, PRKACA, PRKAG2, PRKAR1B, PRPF40B, PRR3, PRRT2, PTPRN, PTPRN2, PTPRS, PTPRU, PYGO1, RAB11B, RAB15, RAB27B, RAB3A, RAB3C, RAB3GAP1, RAB6B, RAB8A, RAB9B, RANBP10, RAP1GAP2, RAPGEFL1, RBFOX2, REEP1, REEP2, RGMB, RGS11, RGS17, RIMS1, RIMS2, RIT2, RNF150, RNFT2, RPH3A, RRP7A, RTN1, RTN2, RUNDC3A, RUNDC3B, RUSC1, SCAMP5, SCN2A, SCN3A, SCN3B, SCN8A, SCN9A, SCRN1, SDHAF4, SEPTIN11, SEPTIN3, SEPTIN6, SGSM1, SGTB, SLC12A5, SLC26A8, SLC36A1, SLC3A1, SLC43A2, SLC45A1, SLC4A10, SLC6A17, SLC8A2, SLC9A6, SLC9B2, SMARCA1, SMYD3, SNAP25, SNAP91, SNCG, SNX10, SNX12, SNX25, SOCS7, SPINT2, SPIRE2, SPTB, SPTBN2, SPTBN4, SREBF2, SRGAP2, SRRM3, SRRM4, ST8SIA3, STMN2, STX1A, STX1B, STXBP1, STXBP5, STXBP5L, SULT4A1, SVOP, SYBU, SYN1, SYN2, SYNJ1, SYP, SYT1, SYT3, SYT4, SYT5, SYT7, TAF4B, TBC1D24, TBC1D30, TBC1D9, TCEAL2, TCEAL5, TCEAL7, TCP11L1, TDRKH, TENM1, TERF2IP, TMED8, TMEM130, TMEM35A, TMEM63C, TMIE, TOP6BL, TPRG1L, TRIM3, TRNP1, TSPAN13, TSPYL1, TSPYL2, TSPYL4, TUBB, TUBB2A, TUBB3, TUSC3, UNC13A, UNC79, UNC80, UPP1, USP14, USP27X, USP5, VPS13A, VPS26B, VWC2, WBP11, WDR47, WDR5, WNK2, YPEL4, YWHAB, YWHAG, YWHAH, ZCCHC12, ZDBF2, ZNF221, ZNF382, ZNF774, ZNF821
